Source: Rummagene, which extracts columns of genes from supplementary tables. Genes are given as human symbols even where the study used another organism, and not in the table's order.

Genes (6): SRSF2, MSI2, KLK2, TCF3, SMARCA4, ATRX
Column: 12864_2020_Article_6643.nxml--NanoString
Caption: RNA-seq and Microarray. The top-10 genes identified from each platform are reported in Table **3**  The top-10 differentially expressed genesGene nameMYB**PRDM16SLC34A2EML4*HNRNPA2B1SYKEWSR1*BCL6*NONOGPC3

Genes (6): SLC34A2, SYK, PRDM16, GPC3, NONO, HNRNPA2B1
Column: 12864_2020_Article_6643.nxml--Unnamed_4

Paper: PMC7106849
